Source: Rummagene, which extracts columns of genes from supplementary tables. Genes are given as human symbols even where the study used another organism, and not in the table's order.

Genes (11): CD34, MME, CD33, CD5, CD19, PTPRC, CD4, ANPEP, CD8A, CD22, CD7
Column: IJPED2009-674801.nxml--Markers

Paper: PMC2778177
